Paper: PMC12092801 (part 2 of 2)
Gene lists read by software from the paper's tables and supplementary files (Rummagene). Names were converted to human gene symbols, whatever the organism studied; row order is not kept.

Column: 41525_2025_495_MOESM2_ESM.xlsx-Supplemental_Data_3a-Unnamed_6
Genes (264): ABCC1, ACKR1, ACP5, ADA, ADCY7, ADCY8, ADCYAP1, ADGRE2, ADIPOQ, ADORA1, ADORA3, AFAP1L2, AGER, AGT, AGTR1, AIF1, AIMP1, AKNA, AKT1, ALOX15, ANGPT2, AOAH, APOE, APOL2, APOL3, AREL1, ARG2, ATRN, B4GALT1, BDKRB2, BMP2, BMP6, BRD7, BST1, C1QTNF12, C3, C3AR1, C5, CAMK1D, CAMK4, CARD8, CARD9, CASP1, CCL2, CCL25, CCL26, CCN4, CCR2, CCR4, CCR6, CCRL2, CD14, CD200, CD44, CD6, CD96, CDH5, CELA1, CHST2, CLOCK, CMKLR1, CNOT1, CNR1, CRP, CSF1R, CST7, CX3CR1, CXCL8, CYBA, CYP26B1, DAGLA, DAGLB, DNASE1, DROSHA, ECM1, EGFR, EIF2AK1, ENPP3, EPHA2, ESR1, ETS1, EXT1, F2, FANCA, FFAR4, FOXF1, FPR3, FYN, GGT5, GHSR, GPER1, GPR68, GPSM3, GSTP1, HDAC4, HDAC9, HFE, HGF, HIF1A, HLA-DRB1, HMGB1, HRH4, ICAM1, IFI16, IGF1, IL10RB, IL12B, IL16, IL17D, IL17RA, IL17RC, IL1B, IL1R1, IL1R2, IL1RN, IL2, IL22RA2, IL23R, IL25, IL27, IL33R, IL36R, IL5RA, IL6ST, IPCEF1, IRAK2, IRF7, ITGA2, ITGB2, ITGB6, ITIH4, ITPKB, JMJD7-PLA2G4B, KIT, KNG1, LACC1, LDLR, LGALS9, LIAS, LIPA, LPL, LRFN5, LRRK2, LTA, LYZ, MAML3, MAP2K3, MAPK14, MBL2, MCPH1, MEFV, MMP3, MMP8, MYD88, NDST1, NFAM1, NFATC4, NFKBIA, NLRC3, NLRP1, NLRP2, NLRP3, NLRP4, NLRP7, NLRX1, NMI, NOD1, NOD2, NOS2, NOTCH1, NPPA, NR1D1, NR1H4, ODAM, OPRM1, OR51A7, OR51F1, OR51G1, OR51S1, OR52R1, OSMR, PARK7, PARP4, PBK, PER1, PIK3AP1, PIK3CG, PJA2, PLA2G2A, PLA2G2D, PLA2G3, PLA2G4B, PLA2G7, PLCG1, PLK2, PPARA, PPARG, PRKCQ, PSMB4, PTGER3, PTGIR, PTGIS, PTGS1, PTPRC, RARRES2, RNF5, RORA, S1PR3, SBNO2, SCGB1A1, SCUBE1, SCYL3, SELP, SEMA7A, SERPINA1, SERPINE1, SERPINF1, SERPINF2, SHPK, SIGIRR, SLAMF1, SLC11A1, SMPDL3B, SPATA2, SPHK1, SPP1, SRC, STARD5, STAT3, STING1, SYK, SYNE1, TAC1, TCIRG1, TGFB1, TGM2, THBS1, TICAM1, TIRAP, TLR1, TLR10, TLR2, TLR3, TLR5, TLR6, TNFAIP6, TNFRSF11A, TNFRSF1A, TNFRSF1B, TNIP2, TOLLIP, TRPV1, TRPV4, TSLP, TSPAN2, TTBK1, UGT1A8, VCAM1, VNN1, VTI1B, WFDC1, XCL1, ZNF276, ZP3

Column: 41525_2025_495_MOESM2_ESM.xlsx-Supplemental_Data_3a-Unnamed_7
Genes (533): ACD, ACIN1, ACTR8, ADCY7, ADNP2, AEBP1, AJUBA, AKAP5, AKIRIN2, ALKBH1, ANP32E, APEX1, APOBEC1, ARID3A, ARID4A, ARNT, ARNT2, ASCL1, ASXL3, ATF1, ATF6B, ATXN7, BABAM1, BACH2, BAG6, BARX2, BAZ1B, BAZ2B, BHLHE40, BICRA, BRCA1, BRCA2, BRD2, BRD7, BRD8, BRMS1, C14orf119, C6orf89, CASZ1, CBX2, CC2D1A, CCAR2, CCDC169-SOHLH2, CCND2, CCNT2, CDAN1, CDK1, CDT1, CDYL, CENPN, CENPU, CHD2, CHD4, CHD8, CHD9, CHRAC1, CISD3, CLOCK, CNOT1, CREB1, CREB3L1, CREB3L4, CREBBP, CRX, CSNK2A2, CSNK2B, CTBP2, CUX1, CUX2, DDX5, DFFB, DLX1, DLX3, DLX4, DMRT3, DNMT1, DNMT3A, DPF3, DPPA4, DSCC1, EBF2, EGFR, EHF, EHMT2, EID1, ELK4, EP400, EPAS1, ERCC1, ERCC4, ERCC6, ESR1, ESR2, ETS1, ETV1, ETV3L, ETV6, EXO1, EXOSC3, EYA3, EYA4, FAAP24, FABP1, FANCM, FBLL1, FER, FOSL2, FOXC1, FOXD1, FOXE1, FOXF1, FOXF2, FOXK1, FOXM1, FOXN2, FOXN3, FOXN4, FPR3, GCM1, GFI1, GFI1B, GMNC, GPER1, GRHL1, GRWD1, GTF2H1, GTF2IRD1, H1-1, H1-7, H1-8, H2AZ2, H2BC13, H4C7, HDAC4, HDAC7, HDAC9, HES2, HIF1A, HIF3A, HINFP, HIVEP1, HIVEP3, HJURP, HLX, HMBOX1, HMGA2, HMGB1, HNF1A, HNF4G, HOMEZ, HOXA4, HOXB13, HOXC12, HOXC4, HOXD1, HOXD3, HOXD4, HR, IFI16, IFT74, IGF2, IKZF1, IKZF3, IL1B, INCENP, INS-IGF2, IPO4, IRF4, IRF6, IRF7, IRF8, IST1, JDP2, KANSL1, KDM4C, KDM4D, KDM7A, KLF6, KLF7, KMT2C, KMT5C, L3MBTL4, LHX9, LITAF, LMNA, LMX1A, LMX1B, LRRK2, MAEL, MAF, MAPK15, MAX, MCM9, MDM4, MECOM, MED24, MEIS1, MIER1, MIS18BP1, MKI67, MKX, MLH1, MLLT3, MLX, MLXIP, MLXIPL, MRNIP, MRPS18C, MST1, MTA2, MTF1, MTHFR, MYF6, MYNN, MYOCD, MYRF, MYSM1, MYT1L, NAA40, NAA50, NACC2, NASP, NCAPD2, NCAPH, NCOR2, NEK11, NEUROD6, NFAT5, NFATC1, NFATC4, NFIL3, NIPBL, NKAPL, NKX2-5, NOBOX, NOC3L, NOS1, NOTCH1, NPAS2, NPAS3, NR1D1, NR1H4, NR1I2, NR1I3, NRDE2, NSD1, NSD2, NUCKS1, ONECUT2, ONECUT3, OSR1, OTUB2, OVOL1, PADI1, PADI3, PADI4, PARK7, PARP10, PAX7, PAX8, PAXIP1, PBRM1, PCGF2, PDS5B, PER1, PGR, PHC3, PHF2, PHF20L1, PHOX2B, PIWIL1, PKN1, PKNOX2, PLAG1, PLAGL1, PLK2, PML, POLE, POLQ, POLR1G, POLR2A, POLR3A, POT1, POU3F2, POU4F1, POU5F1, POU6F2, PPARG, PPARGC1A, PRDM10, PRDM12, PRDM16, PRDM5, PRDM7, PRKAA2, PRKCA, PRKCB, PRKD2, PROP1, PROX1, RAN, RARA, RARG, RAX, RBL2, RCN1, REPIN1, RERE, RESF1, REST, RLF, RNF8, RORA, RREB1, RXRG, SALL1, SALL2, SAP30L, SATB1, SBNO2, SCML4, SDR16C5, SETD3, SETD7, SFMBT1, SFMBT2, SIM1, SIRT2, SMAD7, SMARCA4, SMARCA5, SMARCAD1, SMARCAL1, SMCHD1, SMCR8, SNW1, SOHLH2, SOX2, SOX6, SOX8, SOX9, SP100, SP140L, SPTY2D1, SREBF1, ST18, STAT3, STPG4, SUDS3, SUPT16H, SUV39H2, SVEP1, SYNE1, TADA1, TAF2, TAF5L, TASOR, TBX10, TBX15, TBX21, TBX4, TCF12, TEAD1, TEAD3, TELO2, TET2, TFAM, TFAP2B, TFCP2L1, TFEB, TGIF1, TIMELESS, TLK1, TLX1, TNRC18, TOP2A, TOX3, TOX4, TRIM45, TRRAP, TSPYL1, TSPYL6, TTC5, UBE2U, UBN1, UBR5, UBTF, URI1, USF2, USP21, USP36, VDR, VEGFA, WAPL, WDHD1, WDR5B, WRN, WT1, XPO5, YEATS2, ZBED3, ZBED6, ZBTB14, ZBTB37, ZBTB38, ZBTB4, ZBTB40, ZBTB5, ZBTB7C, ZC3H6, ZEB2, ZFHX2, ZFHX4, ZFP14, ZFP57, ZFPM2, ZHX1, ZIC4, ZKSCAN1, ZKSCAN4, ZMIZ1, ZMIZ2, ZNF10, ZNF107, ZNF124, ZNF134, ZNF138, ZNF146, ZNF148, ZNF16, ZNF160, ZNF175, ZNF180, ZNF181, ZNF195, ZNF205, ZNF211, ZNF229, ZNF230, ZNF234, ZNF257, ZNF260, ZNF266, ZNF276, ZNF280D, ZNF283, ZNF286A, ZNF292, ZNF30, ZNF304, ZNF311, ZNF320, ZNF324, ZNF354B, ZNF397, ZNF414, ZNF415, ZNF416, ZNF43, ZNF432, ZNF438, ZNF444, ZNF462, ZNF468, ZNF471, ZNF480, ZNF491, ZNF496, ZNF502, ZNF506, ZNF516, ZNF517, ZNF527, ZNF530, ZNF534, ZNF536, ZNF550, ZNF554, ZNF557, ZNF566, ZNF568, ZNF57, ZNF577, ZNF578, ZNF594, ZNF596, ZNF605, ZNF610, ZNF611, ZNF616, ZNF618, ZNF623, ZNF641, ZNF646, ZNF664, ZNF670, ZNF676, ZNF677, ZNF678, ZNF683, ZNF684, ZNF7, ZNF701, ZNF708, ZNF732, ZNF737, ZNF749, ZNF750, ZNF75A, ZNF768, ZNF77, ZNF770, ZNF772, ZNF773, ZNF774, ZNF775, ZNF777, ZNF805, ZNF83, ZNF836, ZNF844, ZNF85, ZNF860, ZNF875, ZNF879, ZNF880, ZNF92, ZSCAN12, ZSCAN21, ZSCAN23, ZSCAN29, ZSCAN32, ZSCAN5B

Column: 41525_2025_495_MOESM2_ESM.xlsx-Supplemental_Data_3a-Unnamed_8
Genes (425): ABCC9, ABCD4, ACADM, ACADS, ACSF3, ADGRG1, AGO2, AIMP1, ALDH4A1, ALDH5A1, ALDH7A1, ALG12, ALG8, ALMS1, AMPD2, ANGPT2, ANK2, ANK3, ANKH, AP2S1, AP4B1, APIP, ARL3, ARMC9, ARSA, ARSB, ASCL1, ASNS, ASPA, ASPM, ASXL3, ATIC, ATP8A2, AUH, B4GALNT1, B4GALT1, BAZ2B, BCKDK, BRCA1, BRF1, BSCL2, C12orf57, CA8, CACNA1A, CACNA1B, CACNA1E, CAMK2A, CAMK2B, CAPN10, CASZ1, CBL, CBS, CC2D1A, CCBE1, CCDC88C, CCND2, CDC6, CDH11, CDK5RAP2, CDK6, CDON, CDT1, CENPE, CEP120, CEP135, CEP152, CEP41, CEP57, CEP63, CHD2, CHD4, CHD8, CISD3, CIT, CKAP2L, CLCN7, CLN5, CNNM2, CNOT1, CNOT3, CNTNAP1, CNTNAP2, COL18A1, COL27A1, COL3A1, COL4A1, COL4A2, COX10, CPS1, CRB2, CREBBP, CSF1R, CSGALNACT1, CSNK1G1, CSNK2B, CTDP1, CTU2, CUL3, CUX1, CUX2, CWC27, CYFIP2, D2HGDH, DCHS1, DENND5A, DHDDS, DIP2A, DLAT, DLG4, DMXL2, DNAAF19, DNMT3A, DOCK8, DONSON, DPAGT1, DPP6, DPYD, DPYSL2, DYNC2I1, ECM1, EIF2AK3, EIF2B4, EIF2B5, EIF3F, ELP2, EML1, EPG5, EPRS1, ERCC1, ERCC2, ERCC4, ERCC5, ERCC6, ERCC6L2, ESR1, EXOSC3, EXT2, FAM187A, FASTKD2, FAT1, FAT4, FBRSL1, FDFT1, FERRY3, FIG4, FKTN, FLVCR1, FMN2, FRAS1, FREM1, FRMD4A, FRY, FUT8, GABBR2, GABRA1, GABRB2, GABRB3, GABRG2, GALC, GALNS, GALNT2, GEMIN4, GFER, GM2A, GNAO1, GNAS, GPHN, GPR171, GPR87, GPSM2, GRIN1, GRIN2A, GRIN2B, HDAC4, HDLBP, HECW2, HIKESHI, HIVEP3, HLCS, HNMT, HPD, HSD17B4, HTT, HYLS1, IARS1, IDUA, IGF1, IGF1R, IGHMBP2, INPP5K, INTS8, IQSEC1, ITSN1, IVD, KANSL1, KATNIP, KCNB1, KCNC1, KCNJ13, KCNJ6, KCNMA1, KCNN3, KCNQ3, KCNQ5, KIAA0232, KIAA0586, KIDINS220, KIF1C, KIF7, KLF7, KMT2C, LAMA1, LAMA2, LAMC3, LARGE1, LIAS, LIG4, LMNB2, LRP2, LRRC4C, LSS, LZTFL1, LZTR1, MACF1, MADD, MAF, MAN1B1, MAN2B1, MANBA, MAP1A, MAPK1, MAT1A, MBOAT7, MCOLN1, MCPH1, MESD, MFF, MKX, MMUT, MPDU1, MTHFR, MTR, MTRR, MYO18B, MYO5A, MYT1L, NALCN, NANS, NAXD, NBEA, NDST1, NDUFA11, NDUFAF5, NEDD4L, NIPBL, NLRP3, NOVA2, NPC1, NRAS, NRXN1, NSD1, NSD2, NT5C2, NTNG2, NUP155, OBSL1, ORC4, P2RY12, PACS1, PAX8, PCCB, PCDH12, PCGF2, PCLO, PCNT, PDGFRB, PDHX, PEX26, PEX6, PHF2, PHGDH, PHOX2B, PIEZO2, PIGB, PIGG, PIGH, PIGP, PIK3R1, PLCB1, PLEKHG2, PMM2, PMPCA, PNP, PNPO, POC1A, POLR1G, POLR2A, POLR3A, POMT1, POMT2, POR, PPT1, PTCH1, PTK7, PUS3, PYCR2, QDPR, RAB11B, RAB3GAP1, RAI1, RAPSN, RARS2, RAX, RBM28, RCN1, RERE, RHOBTB2, RIC1, RIMS1, RIMS2, RIT1, RNF125, RORA, RPGRIP1L, RSRC1, SALL1, SAMD9, SATB1, SCN10A, SDCCAG8, SFXN4, SGSH, SHH, SIM1, SLC12A6, SLC1A2, SLC22A5, SLC25A12, SLC25A15, SLC25A26, SLC33A1, SLC39A8, SLC52A3, SLC6A1, SLC6A19, SLC6A3, SLC6A5, SMARCA4, SMIM18, SMPD1, SOX2, SOX6, SPG11, SPRED1, SPTBN4, SRPRA, ST3GAL3, ST3GAL5, STRA6, STT3A, STX1B, SUFU, SUPT16H, SYNE1, SYNGAP1, SYNJ1, SYT1, SZT2, TAF2, TANC2, TANGO2, TAT, TBX1, TCF12, TCN2, TCOF1, TELO2, TERT, TGIF1, TM4SF20, TMEM107, TMEM231, TMEM67, TMEM70, TNIK, TNR, TNRC6B, TRAK1, TRAPPC11, TRAPPC12, TRAPPC2L, TRAPPC6B, TRIO, TRPM3, TRRAP, TSC1, TSEN15, TSEN2, TTC5, TUSC3, TYMP, UBTF, UMPS, UNC80, VARS2, VLDLR, VPS11, VPS13B, WDPCP, WDR37, WDR45B, WDR81, WWOX, XPO5, XYLT1, ZBTB24, ZC3H14, ZEB2, ZFYVE26, ZMIZ1, ZNF148, ZNF292, ZNF335, ZNF462, ZNF750

Column: 41525_2025_495_MOESM2_ESM.xlsx-Supplemental_Data_3a-Unnamed_9
Genes (269): AATF, ABCC1, ABCC6, ABR, ACCS, ACOXL, ACP6, ADAMTS16, ADAMTS17, ADAMTSL3, ADCY2, AGRN, AGXT, AIFM3, AJAP1, AKAP10, ALDOA, ALPK3, ANKMY1, ANKRD35, ANO7, AOX1, ARHGEF4, ARL10, ARSA, ATP10A, ATXN2L, AXIN1, BAZ1B, BCL9, BCR, BMERB1, BMPR1A, BMPR2, C10orf53, C10orf71, C1QTNF12, C1orf159, CA6, CAPN10, CASZ1, CCDC127, CCDC27, CCL26, CCSER2, CD82, CEP20, CERS3, CFAP74, CFLAR, CHAT, CIAO3, CIMAP1C, CIROZ, CLCN6, CLPTM1L, CLSTN1, COMT, COX10, CREBBP, CRLF3, CRYL1, CSPG4, CTLA4, CTSB, CYFIP1, D2HGDH, DECR2, DEFB134, DFFB, DGCR8, DISP3, DLG1, DNAJC11, DNAJC30, DRAXIN, DRC3, DUSP14, ELN, ERCC6, ESS2, EXT2, FAM170B, FAM178B, FAN1, FARP2, FBXO44, FBXO45, FDFT1, FGFR4, GABRB3, GEMIN4, GPC1, GPR157, GPR35, GRIP1, GSG1L, GTF2IRD1, H6PD, HDAC4, HDLBP, HECW2, HELB, HES2, HIP1, HK3, HMGA2, HS3ST2, HS3ST3B1, ICOS, IGF1R, IL27, INPP5K, ITGA10, ITPRIPL1, KANSL1, KATNIP, KCTD13, KLHL21, LOXL1, LRIT2, LRRC18, LYSMD4, LZTR1, MAPK1, MAPT, MEGF6, MELTF, METRN, METTL16, METTL27, MLXIPL, MMEL1, MMRN2, MPRIP, MRM3, MRPL40, MSLN, MSRA, MTHFR, MTMR10, MTRR, MYH11, MYO15A, MYO1C, NCAPH, NDUFA10, NIF3L1, NIPA1, NIPA2, NPAP1, NPPA, NRXN1, NSD1, NSD2, NTAN1, P2RX6, PANK4, PARK7, PASK, PAX6, PCSK6, PDXDC1, PEAK1, PER3, PEX13, PGPEP1L, PI4KA, PIGX, PINX1, PITPNA, PLCL1, PLEKHG4B, PLEKHN1, PML, POR, PPP1R3B, PRAME, PRAMEF12, PRDM16, PRKAB2, PRKCB, PRMT2IP, PRPF8, PRR21, PRSS55, PRXL2B, PTPN9, RAB11FIP4, RAB36, RAI1, RASD1, RCN1, RERE, RHBDF1, RNF207, RPH3AL, RPL22, RTL10, RTN4RL1, SACS, SCNN1G, SEMA5A, SEMA7A, SERPINF1, SERPINF2, SGCG, SGO2, SH2B1, SH2D4B, SHMT1, SIM1, SLBP, SLC12A7, SLC28A1, SLC2A5, SLC34A1, SLC43A2, SLC47A2, SLC51A, SLC5A10, SLC5A11, SLC6A19, SLC6A3, SLC7A4, SMCR8, SMG6, SMYD4, SNED1, SNRPA1, SNUPN, SPATA13, SPECC1, SPPL2C, SREBF1, STOML1, STRA6, SYNM, TACC3, TANGO2, TARS3, TBC1D30, TBX1, TBX4, TERT, THAP3, TJP1, TNFRSF13B, TNFRSF1B, TNFRSF8, TNRC6A, TRARG1, TRMT2A, TRPM1, TSPAN14, TSSK2, TXNRD2, USP31, UTS2, VWA3A, WAPL, WDFY4, WDR12, WDR81, WDR90, WHAMM, WT1, ZFHX4, ZP3

Column: 41525_2025_495_MOESM2_ESM.xlsx-Supplemental_Data_3a-Unnamed_12
Genes (20): ALOX12, BRCA2, CASP9, CDK5RAP3, CEACAM5, CYB5D1, DSG2, GBA1, KCNMA1, KIF1B, KREMEN1, KRT16, MAP3K20, NAA15, NF1, PLEKHG5, RETREG1, TSC2, YBX3, YWHAE
